Paper: PMC3665549
Gene lists read by software from the paper's tables and supplementary files (Rummagene). Names were converted to human gene symbols, whatever the organism studied; row order is not kept.

Column: 1471-2164-14-S3-S3.nxml--GeneSymbol
Caption: being enriched for functional mutations in Freeman Sheldon syndrome relative to Miller syndrome (Table **8**)  Top genes in Freeman Sheldon syndrome exomes after comparison to Miller syndrome ExomesMYH3MYH7BGCN1L1MLL3POTEDFRG2CKCNJ18SLC12A3BCLAF1OR4C3
Genes (10): BCLAF1, FRG2C, GCN1, KCNJ18, KMT2C, MYH3, MYH7B, OR4C3, POTED, SLC12A3
